Paper: PMC7181646 (part 2 of 2)
Gene lists read by software from the paper's tables and supplementary files (Rummagene). Names were converted to human gene symbols, whatever the organism studied; row order is not kept.

Column: 41523_2020_157_MOESM4_ESM.xlsx-BCL9-STAT3_Enhancers_KD-GREAT_version_4_0_4
Caption: in human mammary epithelial cells (HMEC) were used to annotate chromatin sequences that showed PS-7**2**  Supplementary data 2
Genes (1374): A3GALT2, A4GALT, AAK1, AATF, ABCB9, ABCC2, ABCC4, ABCE1, ABCF3, ABHD2, ABHD4, ABLIM1, ABLIM2, ABLIM3, ABRA, ABTB2, ABTB3, ACAA2, ACE2, ACO1, ACOD1, ACOT11, ACOT7, ACSL3, ACSM6, ACTB, ACTBL2, ACTC1, ACTG1, ACTL7B, ACTN1, ACTN4, ACTR3, ADA, ADAMTSL1, ADCY8, ADGRF1, ADGRF5, ADGRG6, ADHFE1, ADK, ADNP, ADORA1, ADORA2B, ADRB2, ADTRP, AFAP1, AFAP1L1, AFAP1L2, AGBL3, AGFG1, AGPS, AGTPBP1, AGTR1, AGTR2, AHDC1, AKAP13, AKAP7, AKR1C1, AKR1D1, AKR1E2, AKT3, ALDH1A2, ALDH1B1, ALDH1L1, ALDH3A2, ALDH3B2, ALDH7A1, ALDH8A1, ALDH9A1, ALG14, ALKBH5, ALOX12, ALPK2, AMIGO2, AMOTL2, ANAPC7, ANGPTL1, ANK2, ANKRD50, ANKS4B, ANO1, ANO4, ANO8, ANXA4, ANXA8L1, AOPEP, AOX1, AP1G2, AP2M1, AP2S1, AP3B1, AP3B2, APBB2, APC, APH1B, APOL6, APP, APPL2, AQR, AR, ARB2A, ARF1, ARFGAP3, ARG1, ARHGAP15, ARHGAP18, ARHGAP21, ARHGAP26, ARHGAP28, ARHGAP35, ARHGAP42, ARHGAP5, ARHGDIB, ARHGEF28, ARHGEF3, ARHGEF9, ARID5B, ARIH1, ARK2N, ARL13A, ARL15, ARL6IP6, ARMC7, ART4, ARTN, ASAP2, ASB1, ASB9, ASTN2, ATAD1, ATE1, ATG14, ATG5, ATL2, ATP2A2, ATP2C2, ATP5PF, ATP5PO, ATP6V1B2, ATP6V1E1, ATXN7, ATXN7L3B, AURKA, B4GALT5, BACE2, BACH1, BACH2, BANP, BBS2, BCAR3, BCAS4, BCL11A, BCL2, BCL9L, BCO1, BDKRB1, BDKRB2, BICC1, BIN3, BLID, BLVRA, BLVRB, BMAL1, BMP2, BMP4, BNC1, BOC, BPI, BRINP1, BRIP1, BST1, BTBD16, BTBD3, BTBD9, BTLA, BTN3A2, BZW1, BZW2, C10orf105, C11orf87, C17orf78, C1QTNF5, C1orf35, C2CD3, CAB39, CACNG1, CACNG4, CACYBP, CALD1, CALHM6, CALM1, CAMK2D, CAMKMT, CAMTA1, CAPN12, CAPNS1, CAPZB, CAST, CASZ1, CAVIN2, CBLB, CBR4, CCAR2, CCDC146, CCDC57, CCDC68, CCDC71L, CCDC80, CCDC81, CCDC89, CCDC91, CCN5, CCND2, CCNL1, CCNYL1, CCR7, CCT2, CD180, CD1D, CD2, CD200, CD200R1L, CD274, CD36, CDC42BPA, CDC42EP2, CDC42EP3, CDC42SE2, CDC6, CDCP1, CDH2, CDH24, CDK12, CDK13, CDK14, CDK17, CDK5RAP2, CDK6, CDKAL1, CDKN2A, CDNF, CDR2L, CDYL, CEBPB, CELF2, CELSR1, CELSR2, CEMP1, CENPC, CEP83, CFAP36, CFAP44, CHAC2, CHD2, CHN2, CHST15, CHST2, CHST9, CIC, CLCF1, CLDN10, CLDN12, CLDN20, CLDN4, CLIC5, CLIC6, CLXN, CMTM6, CMTM7, CNN3, CNTN3, CNTNAP3, CNTRL, COBL, COBLL1, COG5, COG7, COL5A2, COL6A3, COMMD2, COMMD9, COPG1, COQ2, COQ8A, COQ8B, COTL1, COXFA4, CPAP, CPXM2, CREB3, CREB5, CRK, CRTAM, CRYBA1, CRYBB3, CRYL1, CRYM, CSF1, CSPG4, CSRP1, CSTB, CTBP2, CTNNA3, CTSB, CTSC, CTSH, CTTNBP2, CUBN, CXXC4, CYB5R3, CYP11A1, CYP19A1, CYP26B1, CYRIA, DAAM1, DAB2, DAB2IP, DACH1, DACT1, DAD1, DAOA, DAPK1, DBX1, DCPS, DCSTAMP, DDA1, DDHD1, DEFB136, DEK, DENND2B, DENR, DEPDC1B, DERL1, DHRS3, DHRS9, DIPK2B, DIS3L, DISP2, DLX2, DMXL2, DNAH17, DNAH6, DNAJC1, DNAJC12, DNAJC19, DNAJC5B, DNAJC9, DNASE1L3, DNM3, DNMBP, DOK1, DPF1, DPH6, DPYD, DSCAM, DSE, DTNBP1, DTX4, DUSP4, DUSP5, DUSP8, DYNC1I1, DYNLRB2, DYRK1A, DYRK3, DYSF, ECD, ECI2, EDN2, EDRF1, EEF1D, EEPD1, EFHC1, EFNB2, EFR3A, EGFR, EHHADH, EIF2S1, EIF2S2, EIF4E3, ELAC2, ELAPOR1, ELK3, EMX2, ENC1, ENSA, EPAS1, EPB41L4A, EPB41L4B, EPHA5, EPHB3, EPS8L3, ERAP1, ERBB4, ERCC4, ERCC5, ERF, ERI1, ERMP1, ETNK1, ETS1, EXOC4, EXOC6B, EXT1, EYA1, EZR, FADD, FAM124B, FAM133B, FAM174B, FAM20B, FANCC, FASLG, FAT1, FAT2, FBXL22, FBXO27, FBXO32, FBXW7, FGFR2, FGGY, FHOD1, FKBP15, FLI1, FLNB, FLRT3, FMN1, FMNL2, FN1, FNBP1L, FNDC3B, FOSL2, FOXA1, FOXC1, FOXD2, FOXF2, FOXN2, FOXP1, FREM2, FRMD1, FRMD4A, FRMD5, FRMD6, FRRS1L, FRS2, FSCN1, FSD2, FSTL4, FTL, FTO, FUT8, FZD4, FZD5, G3BP1, GADD45B, GALNT1, GALNT5, GAP43, GAPDH, GAS1, GAS6, GASK1B, GATA3, GATB, GCNT1, GCSH, GFOD1, GGA2, GHSR, GIN1, GJA1, GJB6, GLDN, GLI3, GLRB, GLYAT, GLYATL2, GLYATL3, GNAI1, GNAI2, GNG7, GOLGA4, GOLGA6C, GORAB, GPBP1, GPC6, GPCPD1, GPD2, GPHN, GPR150, GPR176, GPR20, GPR3, GPR52, GPX3, GRAMD2A, GRAMD2B, GRB10, GRB14, GREM1, GRHL2, GRIA2, GRINA, GRM5, GRM8, GSDMC, GSK3A, GTF2A1, GTF2F2, GTF2I, GTF2IRD1, GYS1, H4C8, HAAO, HABP2, HAO1, HAO2, HAUS1, HCAR1, HCAR3, HDAC4, HDAC7, HECW1, HEG1, HELQ, HELZ, HEMK2, HEY1, HGD, HGF, HHIP, HID1, HINT3, HIVEP1, HIVEP2, HIVEP3, HMHB1, HNF1A, HNRNPH1, HNRNPLL, HPSE, HS3ST1, HS3ST3A1, HSD17B10, HSD17B4, HSF2, HSPA4, HSPA5, HSPB1, HSPB3, HSPG2, HTR4, HTR7, HUWE1, HYCC1, IBTK, ID1, ID4, IFNE, IGF2BP3, IGFBP7, IGFBPL1, IGFN1, IKZF2, IL12A, IL15, IL1R2, IL20, IL24, IL6, INHBA, INO80C, INPP4B, INSM1, INTS7, IPO9, IRF2BP2, IRX3, ISL1, ITGA6, ITGAL, ITPKC, ITPRID2, ITSN1, IYD, IZUMO1R, JAG1, JAK2, JAML, JARID2, JHY, JMJD7, JUN, KANK4, KAT2B, KAT6B, KAT8, KCNAB1, KCNC1, KCNC4, KCNJ1, KCNJ16, KCNK15, KCNK3, KCNMA1, KCNMB2, KCNQ5, KCNS2, KCTD4, KCTD7, KDM1A, KHDC1, KHDC4, KIAA1217, KIF20B, KIF25, KIRREL1, KITLG, KLC2, KLF12, KLF13, KLF15, KLF4, KLF6, KLF9, KLHL25, KLHL29, KLHL36, KLHL38, KLHL7, KLK6, KLK7, KNSTRN, KPNA1, KRABD4, KRT31, KRT37, KRT72, KRT74, KRT83, KRT85, KRTAP19-8, KYAT1, LACTB2, LAMA1, LAMA2, LAMC1, LAMC2, LANCL2, LAPTM4A, LARGE2, LARS2, LDLRAD2, LDLRAD3, LGALS9B, LHFPL7, LIF, LIMD1, LIMK2, LINGO2, LIPG, LLGL1, LPAR3, LPGAT1, LPIN1, LRFN2, LRGUK, LRP2, LRRFIP2, LRRN3, LSAMP, LSMEM1, LSMEM2, LTBP1, LTBP4, LUZP1, LYPD1, LYPD3, LYPD6, LYPD6B, LYPLAL1, LZTS1, M1AP, MACROH2A1, MAF, MAGEF1, MALSU1, MALT1, MAML2, MAP2, MAP2K6, MAP3K7, MAP3K7CL, MAP4K4, MAPKAPK2, MAPKBP1, MB, MBNL1, MBNL2, MBOAT2, MBTPS2, MCL1, MCU, MDFI, MDH1, MDH2, ME1, ME3, MED18, MED21, MED29, MED30, METTL13, METTL27, MFAP5, MFSD1, MFSD12, MGST3, MIA, MICU1, MIMS2, MINDY2, MLANA, MLLT10, MLPH, MMP20, MMP7, MMRN1, MMUT, MNT, MOB2, MOCS1, MOGAT1, MORC2, MORF4L1, MPEG1, MPRIP, MPZL3, MREG, MRPL45, MRPL58, MRPS10, MRPS24, MRPS28, MRPS6, MSANTD3, MSANTD3-TMEFF1, MSMO1, MSMP, MSN, MTAP, MTCL1, MTMR2, MTNR1B, MTRES1, MTURN, MYBL1, MYL12B, MYO18A, MYO1B, MYO1C, MYO3B, MYO5A, MYO5C, MYO9A, MYOG, MYOM3, MYSM1, MZT1, NAA38, NACA2, NAPSA, NARS2, NAT10, NAT2, NAV1, NAV2, NBPF15, NBPF20, NBPF9, NCAM1, NCKAP5, NCOA2, NCOA7, NDRG1, NDUFB4, NEBL, NECAB1, NECTIN3, NEDD4L, NEK6, NEUROD2, NFKB1, NGFR, NIT1, NLK, NOA1, NOL6, NOLC1, NOS1AP, NOS2, NPAS2, NPBWR1, NPIPA2, NPIPA5, NPR2, NPTX1, NPY4R, NR1D2, NR2F1, NR3C1, NR4A3, NRG1, NRIP1, NRP1, NSUN7, NTF4, NTNG1, NUAK1, NUBPL, NUMBL, NWD1, NXNL2, NXPH3, OGFOD1, OGFOD2, OLA1, OLIG3, OPHN1, OR4E2, OR6J1, OSBPL7, OSBPL8, OTUD7A, OXA1L, OXR1, P2RY1, PACS1, PACSIN2, PALLD, PALS1, PAM, PANK3, PANX1, PAPPA, PAPSS2, PARD6B, PARP11, PARVA, PAWR, PCSK6, PDE4D, PDE4DIP, PDE8A, PDK4, PDLIM1, PDYN, PDZD8, PEX14, PFKP, PGS1, PHACTR4, PHC2, PHF21A, PHLDA3, PHLDB2, PHLPP1, PIAS1, PIK3CG, PIK3R1, PIR, PITPNM2, PITRM1, PITX1, PIWIL2, PKP1, PKP3, PLAC8, PLAU, PLCXD2, PLD1, PLD6, PLEKHG3, PLEKHG7, PLET1, PLGLB1, PLGLB2, PLK2, PLPP5, PLPP6, PLXNA1, PLXNB1, POFUT3, POLA2, POLE4, POLR2M, POLR3F, POMZP3, POU2F3, PPM1B, PPP1R12A, PPP1R13B, PPP1R14C, PPP1R1C, PPP1R21, PPP1R3B, PPP4R3B, PRDM1, PRDM14, PRELID1, PRELID2, PRELID3A, PREX1, PRICKLE2, PRKCE, PRKCQ, PRL, PRMT2IP, PROK2, PRRX1, PRSS23, PRSS3, PRSS8, PRUNE2, PSD3, PSMB7, PSMD12, PSMD6, PSRC1, PTBP2, PTCD2, PTCHD4, PTGER4, PTGFRN, PTGIS, PTHLH, PTMA, PTPN1, PTPN14, PTPRB, PTPRH, PTPRR, PWP1, PWWP2A, PXN, QRSL1, QTMAN, RAB12, RAB14, RAB24, RAB8B, RAC2, RAD18, RAD23B, RAD51AP2, RAD52, RAD9A, RAI14, RALA, RALGAPA2, RALY, RANBP3, RANBP3L, RAP2A, RAP2B, RAPGEF2, RAPGEF5, RAPGEF6, RARS1, RASA2, RASA3, RASAL2, RASGRP1, RASGRP3, RB1CC1, RBKS, RBM15, RBM43, RBMS3, RBPMS, RDH10, RDX, REV3L, RFX2, RFX6, RFX8, RGCC, RGS2, RGS3, RHAG, RHOD, RIC1, RIGI, RIMKLB, RIMS2, RLBP1, RMDN2, RNASEH1, RNASEH2B, RND3, RNF13, RNF144B, RNF17, RNF185, RNF220, RNF224, RNF7, RNH1, ROBO1, RORA, ROS1, RPAP3, RPL27A, RPL31, RPL39L, RPRD1A, RPS5, RPTOR, RRN3, RSU1, RTKN2, RUNX1, RYBP, RYK, S1PR3, SACK1B, SACM1L, SAMD9, SARAF, SAXO1, SBF2, SCD5, SCG5, SCHIP1, SCMH1, SCN4A, SDC1, SDCCAG8, SEC16B, SEC61B, SELENOF, SEMA3C, SEMA3D, SEMA6A, SEMA6B, SEMA6D, SEMA7A, SENP8, SERGEF, SERINC2, SERPINB1, SERPINE2, SESTD1, SETBP1, SETD4, SFMBT2, SGK1, SGO1, SGSM2, SH2D3A, SH3GL3, SH3GLB1, SH3TC2, SHB, SHISA9, SHROOM3, SIGLEC15, SIPA1L3, SIRT4, SIX3, SKOR1, SLC10A2, SLC12A8, SLC14A1, SLC14A2, SLC15A1, SLC16A5, SLC1A3, SLC1A5, SLC20A1, SLC22A4, SLC22A5, SLC25A18, SLC25A24, SLC29A3, SLC2A12, SLC31A2, SLC34A3, SLC35F5, SLC35F6, SLC36A4, SLC38A11, SLC39A14, SLC39A8, SLC3A1, SLC45A4, SLC46A1, SLC47A2, SLC4A3, SLC5A8, SLC60A2, SLC66A1, SLC6A14, SLC6A15, SLC6A16, SLC9A1, SLC9A5, SLC9A9, SLC9C1, SLCO3A1, SLF1, SLFNL1, SLIT3, SLTM, SMAD5, SMCO3, SMIM18, SMNDC1, SMPX, SMTN, SMYD2, SNRPA, SNRPA1, SNX19, SOCS5, SOX2, SOX4, SOX5, SP100, SP3, SPANXA1, SPANXC, SPARC, SPATA31D1, SPATA46, SPATC1, SPECC1, SPIN4, SPIRE1, SPO11, SPOUT1, SPPL3, SPRY1, SPTB, SPTBN4, SRD5A3, SRGAP3, SRSF10, SSBP2, SSBP3, SSR3, SSTR3, SSX2IP, ST3GAL1, ST3GAL3, ST3GAL4, ST6GAL1, ST6GALNAC1, ST6GALNAC2, ST8SIA2, STAT4, STAU2, STEAP1B, STK11IP, STK17A, STK24, STK3, STK35, STK38L, STOM, STOML3, STON2, STRN, STRN4, SUCNR1, SUFU, SUGCT, SULF2, SUPT3H, SUSD1, SWAP70, SYT12, SYT5, SYTL2, SYTL3, TACC2, TACR2, TAF3, TAFA2, TANC1, TASOR, TBC1D26, TBC1D3, TBC1D4, TBC1D7, TBCA, TBL1XR1, TBX15, TBX21, TBX3, TCF12, TCF4, TCF7L1, TCF7L2, TEAD1, TEKT1, TENM2, TENM4, TENT5A, TENT5B, TES, TET2, TEX44, TFAM, TFEB, TFEC, TGFB2, TGFBI, TGFBR2, TGIF1, TGM2, TGOLN2, THBS1, THRB, THSD4, THTPA, TIAM1, TIAM2, TIGAR, TIGD5, TINAG, TINAGL1, TIPARP, TIPE1, TIPE3, TLCD5, TLE1, TLR2, TM4SF20, TMCC3, TMEFF2, TMEM131L, TMEM150C, TMEM158, TMEM165, TMEM168, TMEM247, TMEM26, TMEM38A, TMEM53, TMEM63B, TMEM64, TMEM86B, TMEM97, TMPO, TMTC3, TMX1, TNFAIP3, TNFAIP8, TNFRSF21, TNFSF18, TNIK, TNIP1, TNP1, TNPO1, TNRC6C, TNS1, TNS3, TNS4, TOMM20, TPD52, TPRA1, TPST1, TPT1, TRABD2A, TRABD2B, TRAF3IP2, TRAM1, TRAM2, TRIB2, TRIM32, TRIM55, TRIM8, TRMT2B, TRMU, TRPM3, TRPM4, TRPS1, TRUB1, TSHZ2, TSPAN13, TSPAN15, TSPAN19, TTC1, TTC7B, TUBD1, TWIST2, UBASH3B, UBE2Q2, UBE2V2, UBR3, UBXN10, UCHL5, UCP3, UGCG, UGP2, UMODL1, UNC5B, UNC93B1, UPK2, USP2, USP25, USP3, UTRN, VAMP3, VAV1, VAV3, VCL, VDR, VEGFA, VGLL2, VGLL3, VIT, VMP1, VPS13D, VPS26C, VPS37B, VPS8, VSIG4, VSIR, VWA5B1, VWA8, VWC2L, VWCE, WARS2, WASF2, WDR11, WDR5B, WDR75, WDR76, WDSUB1, WFDC1, WNK1, WWC1, XKR9, YIPF5, ZBED11, ZBTB21, ZC3H12C, ZDHHC17, ZEB2, ZFAND3, ZFP36, ZFP36L1, ZFP36L2, ZFYVE21, ZHX2, ZIC1, ZNF133, ZNF217, ZNF280D, ZNF366, ZNF385B, ZNF462, ZNF469, ZNF618, ZNF638, ZNF705B, ZNF706, ZNF750, ZNF768, ZNRF2, ZSWIM4

Column: 41523_2020_157_MOESM4_ESM.xlsx-BCL9-STAT3_targets_DEG_Control-GeneName
Caption: in human mammary epithelial cells (HMEC) were used to annotate chromatin sequences that showed PS-7**2**  Supplementary data 2
Genes (540): ABCA13, ABCB11, ABHD10, ABHD17C, ABL2, ACBD5, ACOX3, ACTR6, ACYP2, ADAM12, ADAR, ADCY9, AFG2A, AGFG2, AGO2, AHR, AIG1, AKNA, AKR1B1, ALG10B, AMFR, AMOTL1, ANKRD1, ANTXR2, ANXA1, AP1AR, AP1B1, AREG, ARHGAP12, ARHGAP31, ARID1B, ARL4A, ARL6, ATF1, ATP11A, ATP2B4, ATP5F1E, ATP5IF1, ATP5MJ, B4GALT1, BAZ2B, BBS10, BCKDHB, BCL2A1, BCL9, BCR, BEND3, BIRC3, BNIP3, BRD4, BTC, BTG1, C12orf57, C1orf116, CABLES1, CALB2, CAMK2B, CANT1, CAPN15, CAPN8, CAPS, CARMIL1, CBX5, CCDC97, CCL20, CCN1, CCN2, CCND1, CCNY, CD109, CD55, CD58, CD9, CDC42SE1, CDH13, CDK1, CEBPD, CEP70, CERK, CETN3, CHD3, CHD7, CHP1, CHST3, CIRBP, CLDN1, CLEC16A, CLN6, CLPTM1L, CLUH, CNFN, CNN2, COG6, COL17A1, COL4A1, COL4A2, COX7C, CP, CPE, CPT1A, CPVL, CREG1, CSRNP1, CSRP2, CSTA, CTIF, CUX1, CWC27, CXCL2, CXCL3, DAPP1, DBI, DBN1, DCTN1, DCTN4, DDAH1, DEPTOR, DGLUCY, DGUOK, DHX37, DKK1, DMBT1, DNAJC11, DNAJC5, DNMT3A, DOCK3, DOCK5, DPYSL3, DSTYK, DTL, DTNB, DUSP10, DYNC1H1, EBF1, ECE1, EEF1E1, EFCAB7, EFNA5, EID1, EIF4G1, ELF4, ELOB, EML2, ENDOD1, ENY2, EPG5, EPHB2, EPN3, ERC1, EREG, ESD, ESRP2, ETHE1, ETV6, EVA1A, EYA3, F2R, FAM124A, FAM131B, FAM20C, FAM220A, FAM3C, FAM76B, FBXL18, FBXO25, FBXO45, FERMT2, FEZ2, FNIP2, FOS, FOXK1, FOXK2, FOXQ1, FRMD4B, FSTL1, FTH1, FYB1, GABRE, GADD45A, GALNT10, GBF1, GJA5, GJB2, GNAO1, GPRIN1, GRAMD4, GRIK2, GSAP, GSE1, GTF3C4, GXYLT2, HAS2, HAT1, HBEGF, HCFC1R1, HDAC9, HERC1, HIBADH, HIF1A, HINT1, HIPK2, HMCN1, HMGB2, HNMT, HPGD, HR, HS3ST2, HS3ST3B1, HSBP1, HSP90B1, HTRA1, IFI16, IFNGR1, IFT57, IFT81, IGF1R, IGFBP3, IGFBP6, IGSF3, IL18, IL1A, IL1B, IL1RN, INAVA, INPP5A, IPPK, IRAK2, IRX5, ITGB1, ITGB2, ITGB3, ITGBL1, ITPKB, IZUMO4, JAG2, KATNAL1, KAZN, KCNK2, KCTD20, KDM4B, KDM5C, KIF1B, KIF21A, KNOP1, KPNA6, KRR1, KRT23, KRT80, KYNU, LACC1, LAMA3, LASP1, LCA5, LEMD1, LEPR, LGALS1, LGALS3BP, LMO4, LMX1B, LPAR6, LPCAT1, LRAT, LRIG1, LTBP2, MACF1, MAP3K9, MAP4, MAP7D1, MAPRE3, MARF1, MAST3, MAZ, MCAM, MDM4, METTL16, MGAT5, MGP, MGRN1, MICAL2, MICAL3, MICU2, MID1, MIDEAS, MLXIP, MMD, MME, MMP14, MND1, MRPL33, MRTFA, MTA2, MTHFD2L, MTMR10, MYBBP1A, MYL9, MYLK, MYO10, MYO9B, NACA, NAMPT, NANOS1, NBEA, NBEAL2, NCKIPSD, NDUFA12, NEDD9, NEURL1B, NFATC3, NFE2L3, NFIA, NFIB, NFIX, NFKBIZ, NFRKB, NHS, NHSL1, NIBAN1, NOTCH1, NOTCH2, NPLOC4, NT5DC1, NT5DC3, NT5E, NTRK2, NUP50, NUPR1, OCIAD2, OCLN, OSR1, OTUD7B, PADI2, PAK2, PALM2AKAP2, PCDH7, PCSK5, PDGFB, PDLIM5, PDPR, PEX26, PFDN4, PHLDA1, PHLPP2, PI3, PIP4K2A, PLA2G4A, PLA2R1, PLAT, PLCB3, PLCG2, PLEC, PLIN3, PLRG1, PLSCR1, PLXND1, PMEPA1, PODXL, POLR2D, POLR2L, PPARG, PPARGC1B, PPP1R15B, PRDM8, PRNP, PSIP1, PTGES, PTN, PTPRJ, PTPRZ1, QNG1, QPCT, RAB11FIP3, RAB5IF, RAF1, RALGPS2, RAPGEF1, RASA1, RASSF3, RASSF6, RASSF8, RBBP5, RBM14, RBM28, RCC2, RCOR1, RGMA, RGS9, RHBDF2, RIN2, RIPK4, RIT1, RMND5A, RNF169, RNF19A, RNF24, RPA3, RPL22L1, RPL35A, RPL36AL, RPL37A, RPL38, RPLP1, RPS24, RREB1, RUMY2, RUMY4, S100A10, S100A11, S100A2, S100A4, S100A6, S100A9, S100P, SAA1, SAT1, SATB1, SCD, SCNN1B, SCOC, SCPEP1, SCRN1, SDCBP, SEC14L1, SEC61G, SEMA3A, SERPINE1, SGCE, SH3BP4, SH3PXD2B, SHF, SHISA2, SIK2, SKI, SKP1, SLC16A3, SLC16A7, SLC22A23, SLC23A2, SLC26A2, SLC35B4, SLC37A2, SLC39A10, SLC48A1, SLC4A7, SLPI, SMARCA4, SMIM30, SMOC1, SNCA, SNRPE, SNX6, SOCS2, SOSTDC1, SPAG1, SPAG16, SPEN, SPOCK1, SPSB1, SPTBN1, SPTSSB, SQLE, SQOR, SRC, SRCIN1, SRGAP1, SRP14, SRP9, SRSF5, SS18, SSH2, ST3GAL2, STK10, SYF2, SYPL1, TAF1A, TANC2, TCN1, TEX2, TFCP2L1, TFIP11, TGFA, TGFBRAP1, TIMCC, TJP1, TLE3, TLN2, TM4SF18, TMEM135, TMEM14C, TMEM154, TMEM245, TMEM45A, TMSB4X, TNC, TNFRSF10A, TNFRSF10B, TNFSF14, TOMM7, TPM1, TPRG1, TRAF3, TRIM11, TRIM29, TRIM35, TRIP12, TRMT6, TSC22D2, TSPAN1, TTC8, TTPAL, TUBA1A, TUBGCP4, TXN, TXNDC17, TXNIP, UBA3, UBE2E3, UBE2G2, UBE2Z, UBE4B, UBN1, UFM1, UQCC2, URB1, USP7, UTP11, VPS53, WDFY2, WDR1, WDR19, WDR37, XRCC4, YLPM1, ZBED5, ZDHHC18, ZFAND6, ZHX3, ZNF395, ZNF609, ZNF778, ZNFX1

Column: 41523_2020_157_MOESM4_ESM.xlsx-BCL9-STAT3_targets_DEG_KD-GeneName
Caption: in human mammary epithelial cells (HMEC) were used to annotate chromatin sequences that showed PS-7**2**  Supplementary data 2
Genes (49): AAK1, ADORA1, CCND2, CDK12, CDR2L, COBL, COPG1, COXFA4, CSRP1, CSTB, DDA1, DTX4, EEF1D, FAT2, FZD5, GGA2, GYS1, HS3ST3A1, HSD17B10, HSPG2, HUWE1, LACTB2, LIMD1, LTBP4, MGST3, MORF4L1, MRPS6, MZT1, NAV1, NOLC1, PCSK6, PDK4, POLR2M, RGS2, ROS1, RPL31, SEMA6B, SEPTIN7, SLC20A1, SLC6A14, SUFU, TMEM97, TRAM2, UNC5B, VCL, VGLL3, WNK1, ZBED11, ZNF280D

Column: 41523_2020_157_MOESM4_ESM.xlsx-IPA_Integrin_signaling-2000-2019_QIAGEN_All_rights_reserved; 41523_2020_157_MOESM4_ESM.xlsx-IPA_Integrin_signaling-Unnamed_2
Caption: in human mammary epithelial cells (HMEC) were used to annotate chromatin sequences that showed PS-7**2**  Supplementary data 2
Genes (15): CAPN8, ITGB1, ITGB2, ITGB3, MYL9, MYLK, NEDD9, PAK2, PDGFB, PLCG2, RAF1, RAPGEF1, SRC, TLN2, TSPAN1

Column: 41523_2020_157_MOESM4_ESM.xlsx-IPA_STAT3_signaling-2000-2019_QIAGEN_All_rights_reserved; 41523_2020_157_MOESM4_ESM.xlsx-IPA_STAT3_signaling-Unnamed_2
Caption: in human mammary epithelial cells (HMEC) were used to annotate chromatin sequences that showed PS-7**2**  Supplementary data 2
Genes (10): IGF1R, IL1A, IL1B, MAP3K9, NTRK2, PDGFB, RAF1, SOCS2, SRC, TGFA
